Paper: PMC8517393
Source: Rummagene, which extracts columns of genes from supplementary tables. Genes are given as human symbols even where the study used another organism, and not in the table's order.

Column: Data_Sheet_1.DOCX-1-Gene_ID
Caption: remnants after surgical treatment of phimosis (N = 2). Clinical information is detailed in **Supplementary Table 1**  Click here for additional data file
Genes (197): WDHD1, TCEAL4, ASPG, ECT2, PLSCR1, CEP128, ESCO2, NCAPD3, LAMP3, MCM6, KNL1, DHTKD1, BLM, AMDHD1, FAM111B, CKAP2, DSCAM, RDM1, SEMA4D, LIPA, CENPE, FTCDNL1, KLRG2, ASPM, TEDC1, TWF1, OAS1, PRTFDC1, PARPBP, KIF14, HERC6, USP18, NCAPG2, XAF1, PARP12, NMI, HSPG2, SASS6, EFCAB11, DMC1, UBE2L6, TMEM145, C14orf180, ME1, BRIP1, HOXA7, JAK2, SHCBP1, CENPI, XRCC3, PHF11, LINGO2, AIM2, CFAP46, IFI6, RANBP1, IFIT1, HLA-F, JPT1, FERMT1, CENPQ, HMGN5, TRIM21, IGF2BP3, BRCA2, SPATA17, WDR86, SELENOM, UBE2T, KLHL12, TMEM253, TMPRSS11D, HLA-G, RUMY4, BEND6, DDIAS, EXO1, IRX1, BORA, STAT1, FIRRM, POLD3, PSMB8, MELK, LAMP2, RTKN2, CATSPER3, KIF20B, ISG15, TICRR, CYP2J2, CIMAP1C, KRT31, GSAP, RFC5, EMP1, C2CD5, ACTR3, CENPK, PCNA, CASP8, SLFN12, LMX1B, DCPH1, GPC6, LAP3, CCDC88C, AURKA, TRIM36, FANCB, TPX2, SP110, MRPS14, ICA1L, COMMD8, CENPA, IRF7, PTPN13, RAD51, CSE1L, FOLH1, IFI44L, IL15RA, TRIM14, ZFP69, BRCA1, CLSPN, DNAI7, ADAMTSL3, PDCD1LG2, DSCC1, ZWILCH, GP6, SLC27A6, HERC5, ORC6, CMPK2, ERI2, NEIL3, ATAD5, ZWINT, NCAPD2, RNF180, TAP1, NIBAN1, SNX6, PLIN4, SEMA3D, LMF1, IRF9, RAD51D, IFIH1, FANCA, HEPH, EIF2AK2, ARPC2, FMO5, OAS2, IFI44, GINS2, MIS18A, SGO2, IQCH, APC, TTK, TNFRSF10D, FANCI, DDX60, TNNI3, TUB, NUF2, GEN1, TEDC2, ANP32E, CTSB, TBC1D8B, MCM8, KIF24, CEP43, SCLT1, DNAAF3, VPREB3, PLAC1, MOCS2, SCEL, ACLY, CSF2RA, DUSP19, C8orf48, MECOM, PARP9, CDC25C, OAS3, TRAIP, AURKB, RLN2, SFR1

Column: Data_Sheet_1.DOCX-2-Gene_ID
Caption: remnants after surgical treatment of phimosis (N = 2). Clinical information is detailed in **Supplementary Table 1**  Click here for additional data file
Genes (270): USHBP1, SCEL, BLM, ME1, MRPL1, GCM1, CLTC, JMJD6, SLC22A23, DNAAF3, C2CD5, HLA-G, BCAR1, MOCS2, MPRIP, BCKDHB, NIBAN1, SRBD1, UBE2T, TSGA10, PPHLN1, FERMT1, NEMP1, NUCKS1, JRKL, RANBP1, BTG4, NCAPD3, RUMY4, GDF7, RBM26, GLCE, G2E3, CENPK, DUSP26, CFDP1, RPGRIP1L, ZNF518A, CTSB, LINC02210-CRHR1, RLN2, C5orf15, SAXO6, APC, PRDM10, UEVLD, LIPA, EFCAB11, CREM, TAF5L, RAB27A, PABIR2, SCLT1, KIF24, PPP2R5E, MRPS14, SANBR, KIF21A, NCAPD2, GEN1, EHHADH, PKP4, TAP1, PARP9, HERC6, CEP128, SENP8, ATG10, SKA2, KCNQ4, PIGV, EXTL2, EIF2AK2, IRF9, BEX5, RAD54B, LAMP3, MPC1, OAS1, CATSPER3, BTBD8, DNAI7, MIPOL1, SMC2, DSCAM, TTK, MRPL19, ASB9, TFCP2, ZBED8, MATCAP2, METTL14, IFI44L, COMMD10, LSM5, CBL, GPR161, PRKDC, GZMM, MPV17L, MGP, PLIN4, HAPLN2, KBTBD3, ERI2, ORMDL3, MCTP2, BRCA1, CASS4, ANP32E, SLF2, DHTKD1, GLYCTK, PCED1A, MPZ, NEIL3, SLC10A7, TLE1, TRMT10A, GNL1, MITD1, CASD1, LIMK1, AIM2, PHOSPHO1, SGO2, FIRRM, CDC23, FAM20C, MMS22L, SNX6, HERC5, TGIF1, FAM111B, MTERF2, SHOX, RCC2, S100A10, ATAD5, CHIA, SPATA17, E2F8, YWHAZ, FAM161A, CITED2, IFT88, PARPBP, CMTR2, POLD3, NEB, NCBP3, BMP2K, LTN1, FKTN, FAM107B, POC1B, AMDHD1, TCF12, ZNF480, PKIB, CDC25C, GNG10, GTF2H3, REN, LMTK1, TICRR, NUP205, C18orf54, FAM186B, DHX30, FANCA, TWF1, HLA-F, GPR3, TTC13, ZSCAN20, DARS2, NMI, DDX60, CEP43, IFT38, FANCD2, GSAP, HEMK1, ZCWPW2, EDEM2, TCF19, DCPH1, STXBP5, BRIP1, CPEB3, TRIM14, MROH7, NUP107, ZNF333, SUCLG2, ARPC2, CASP8, CDNF, TRRAP, SPACDR, CENPQ, ACLY, LRIG2, TMOD3, DZIP3, PTPN13, CEP295, EPS8L3, TEDC2, CSF2RA, TMPO, TBC1D8B, FANCB, TSKS, ZC2HC1C, SLC28A1, TCEAL4, CPNE8, KIF14, WDHD1, TCF20, RAD51D, EXOC4, TGDS, KDM4C, FTCDNL1, C14orf180, CHM, KDM3B, KLHL12, SELENOM, RGS18, TCAIM, SASS6, RAD51AP1, HMGN5, ECT2, RNF180, SEMA3D, BET1L, HEPH, PROP1, VPREB3, CPPED1, TRIT1, CNOT3, TRIM5, VRK1, PRTFDC1, NCAPG2, KLRG2, RTKN2, TBC1D19, ACTR6, LARP1B, CACTIN, CYP2J2, PLSCR1, MPHOSPH9, NUDT16, OSCAR, TMEM151A, GSTCD, DUSP19, EIF3F, CCDC50, SIRT5, TASOR, USP8

Column: Data_Sheet_1.DOCX-3-Gene_ID
Caption: remnants after surgical treatment of phimosis (N = 2). Clinical information is detailed in **Supplementary Table 1**  Click here for additional data file
Genes (39): SEMA3D, OASL, IFI44, PSMB8, CHRM3, IFI6, DNAI7, IFIT1, ISG15, NMI, USP18, EIF2AK2, CSF2RA, OAS2, IRF9, LYPD6, CMPK2, TRIM36, OAS1, PARP9, FTCDNL1, HOXA7, OAS3, RSAD2, MX2, TRIM21, HERC5, HSH2D, SAMD13, CYP2J2, DDX60, HEPH, HOXA9, HOXA6, BCCIP, DRC12, TMPRSS11D, IRF7, STAT1

Column: Data_Sheet_1.DOCX-6-GENE
Caption: remnants after surgical treatment of phimosis (N = 2). Clinical information is detailed in **Supplementary Table 1**  Click here for additional data file
Genes (381): KLRG2, SANBR, SLC28A1, LAMP3, PLAC1, USHBP1, CIMAP1C, DHTKD1, FANCB, MMS22L, UBE2L6, BORA, TUB, FANCD2, NEB, TAP1, CEP295, PDCD1LG2, PARP12, MITD1, COMMD8, TRIM21, ME1, ISG15, PARPBP, LRIG2, C5orf15, GPR3, KIF24, BRCA1, MELK, SGO2, SRBD1, GCM1, NUDT16, SKA2, HLA-F, RDM1, PRTFDC1, OAS2, NEIL3, NIBAN1, CACTIN, NUP205, EXTL2, AURKB, CENPA, SLC10A7, ZNF518A, RGS18, S100A10, ATG10, RANBP1, POLD3, GDF7, IRF9, JMJD6, FAM20C, FAM186B, SCLT1, PCED1A, KDM3B, SHOX, EIF3F, AURKA, MECOM, PRKDC, CNOT3, IFI44L, HLA-G, DARS2, SLF2, CHRM3, USP8, EPS8L3, CASD1, PKIB, MCM6, NCAPG2, JPT1, ZFP69, TRIM36, POC1B, LINC02210-CRHR1, CENPK, TRIT1, TEDC1, TBC1D19, TMPO, FERMT1, RNF180, DCPH1, CMPK2, SAXO6, OASL, PHOSPHO1, FKTN, DSCAM, NCAPD3, ZC2HC1C, UBE2T, E2F8, CTSB, ICA1L, SLC27A6, IQCH, RAD51D, CDNF, ORMDL3, TRIM5, RAD51AP1, MX2, CLTC, PHF11, LYPD6, KNL1, GSAP, FIRRM, RUMY4, CKAP2, DMC1, DNAAF3, COMMD10, OAS1, CCDC88C, KIF21A, ACTR6, TGIF1, TCF20, NMI, SELENOM, GEN1, CBL, CYP2J2, TPX2, CATSPER3, ATAD5, PPHLN1, VPREB3, PIGV, TMPRSS11D, MROH7, ACTR3, RAB27A, BLM, BRIP1, LARP1B, TTK, CLSPN, CCDC50, RAD51, RTKN2, FMO5, SLC22A23, CFDP1, ZNF333, DUSP19, KIF14, ZCWPW2, TLE1, GPR161, FTCDNL1, CFAP46, SLFN12, GTF2H3, TWF1, KRT31, SEMA3D, HOXA9, EXOC4, HOXA7, BEX5, TSGA10, SNX6, TNNI3, CPPED1, HERC6, DRC12, IGF2BP3, WDHD1, SUCLG2, CHIA, MRPL19, JRKL, NUP107, SASS6, PRDM10, SMC2, GP6, MTERF2, PROP1, AMDHD1, SENP8, SIRT5, ESCO2, ZWINT, BTBD8, OSCAR, STXBP5, TRIM14, ADAMTSL3, LSM5, MPRIP, KCNQ4, WDR86, CENPE, TFCP2, PTPN13, TMEM151A, FAM161A, YWHAZ, FANCA, DSCC1, BCAR1, IRX1, C14orf180, EXO1, RAD54B, ZWILCH, TCEAL4, RSAD2, FAM107B, UEVLD, LINGO2, FANCI, KDM4C, SFR1, EMP1, BMP2K, G2E3, CDC23, TSKS, TMEM145, ARPC2, SEMA4D, BCKDHB, LIPA, XRCC3, ASB9, CEP43, MRPS14, NCBP3, TCAIM, EFCAB11, CPEB3, MPZ, JAK2, LMX1B, CASS4, IFT38, SAMD13, TCF12, PSMB8, SCEL, C18orf54, CPNE8, LIMK1, IRF7, HAPLN2, SPACDR, MPHOSPH9, CHM, NCAPD2, BEND6, TRRAP, IFI6, NEMP1, LMTK1, LTN1, KBTBD3, GLCE, HERC5, MPC1, NUCKS1, GLYCTK, TMOD3, REN, PLSCR1, RCC2, ZNF480, MOCS2, RBM26, SP110, CSF2RA, SHCBP1, BTG4, DDX60, MGP, APC, ACLY, HEPH, DDIAS, IFT88, METTL14, GINS2, CASP8, BET1L, TAF5L, IL15RA, CDC25C, RLN2, DHX30, TEDC2, TICRR, PCNA, GPC6, MCTP2, BRCA2, ANP32E, KIF20B, GNL1, LAP3, CENPQ, PABIR2, CENPI, PLIN4, GZMM, TASOR, OAS3, GSTCD, MCM8, SPATA17, STAT1, MIPOL1, EIF2AK2, MIS18A, TGDS, TNFRSF10D, TTC13, HMGN5, PARP9, GNG10, FOLH1, TCF19, XAF1, ASPM, C8orf48, ZSCAN20, IFIH1, IFI44, IFIT1, PPP2R5E, DNAI7, LMF1, KLHL12, HOXA6, TRAIP, ASPG, MRPL1, RPGRIP1L, EDEM2, ZBED8, USP18, HEMK1, DZIP3, AIM2, C2CD5, MPV17L, ERI2, RFC5, ORC6, CMTR2, EHHADH, VRK1, CSE1L, BCCIP, FAM111B, LAMP2, TRMT10A, HSPG2, CEP128, HSH2D, CREM, NUF2, TBC1D8B, PKP4, CITED2, DUSP26, ECT2, TMEM253, MATCAP2
